Source: Rummagene, which extracts columns of genes from supplementary tables. Genes are given as human symbols even where the study used another organism, and not in the table's order.

Genes (5): HGS, PSEN1, PTK2, PLXNA2, SEC31A
Column: Table_3.DOCX-0-Gene_Name
Caption: selected (Figure 4A). KEGG pathway enrichment analysis were obtained for five of these mRNAs (**Table S3**)  KEGG pathway results of candidate target genes  Click here for additional data file

Paper: PMC6458237
